Paper: PMC10607042
Gene lists read by software from the paper's tables and supplementary files (Rummagene). Names were converted to human gene symbols, whatever the organism studied; row order is not kept.

Column: ijms-24-15471.nxml--Gene_Symbols; ijms-24-15471.nxml--Ensembl_ID
Caption: 12 interacting genes were found between ivermectin, the 6 antioxidants, and COVID-19 (Figure 2B; **Table 1**)  The 12 common curated genesENSG00000087088ENSG00000171791ENSG00000164305ENSG00000121691ENSG00000039068ENSG00000168036ENSG00000104687ENSG00000125538ENSG00000136244ENSG00000007171ENSG00000143799ENSG00000232810
Genes (12): BAX, BCL2, CASP3, CAT, CDH1, CTNNB1, GSR, IL1B, IL6, NOS2, PARP1, TNF
